Paper: PMC6742470 (part 2 of 2)
Source: Rummagene, which extracts columns of genes from supplementary tables. Genes are given as human symbols even where the study used another organism, and not in the table's order.

Column: pone.0222459.s004.xlsx-Comprehensive_results-gene_symbol
Caption: data set, only 55 of the additional uORFs did not contain any RPF counts (**S3 Table**)  Output files generated using the comprehensive or the experiment-specific annotation files.(XLSX)  Click here for additional data file
Genes (1680): A4GALT, AADAT, ABCB8, ABCC5, ABCE1, ABHD2, ABHD8, ABI1, ABL1, ACAA2, ACADM, ACAP2, ACAT2, ACOT7, ACTMAP, ACTR2, ACVR1, ACVR2B, ADAM12, ADAM9, ADAMTS3, ADAR, ADAT3, ADCY7, ADGRB1, ADGRB2, ADGRL3, ADH5, ADNP, ADORA1, ADORA2B, ADSS2, AGBL5, AGGF1, AGO3, AGPAT4, AHDC1, AHI1, AIP, AIRIM, AJUBA, AKAP1, AKAP10, AKAP8L, AKAP9, AKIRIN1, AKR1A1, AKT1, AKT1S1, AKT2, ALAS1, ALDH1B1, ALDH3A2, ALG12, ALG5, ALG8, ALKBH2, ALKBH7, ALKBH8, AMIGO2, AMOTL1, AMZ2, ANAPC1, ANAPC11, ANG, ANGEL2, ANK2, ANKH, ANKRA2, ANKRD11, ANKRD13C, ANKRD49, ANKRD52, ANO6, ANP32E, AP1AR, AP1G1, AP4E1, AP5M1, APCDD1, APMAP, APOL2, AQR, ARAF, ARAP1, AREL1, ARFRP1, ARHGEF11, ARID1B, ARID2, ARID3A, ARL15, ARL2, ARL2BP, ARL4A, ARL5A, ARL6, ARL6IP1, ARL8B, ARMC1, ARPC4, ASB7, ASCC3, ASIC1, ASNSD1, ASS1, ASXL2, ATAD2, ATAD5, ATF2, ATF4, ATF5, ATG3, ATG4C, ATG4D, ATG5, ATP11B, ATP13A2, ATP2A2, ATP2B1, ATP2B4, ATP2C1, ATPAF2, ATRAID, ATRX, ATXN1, AUP1, AURKAIP1, AZI2, B3GNT5, B4GALT3, B4GALT4, B4GALT7, BACE1, BAHCC1, BAP1, BBC3, BBIP1, BBX, BCKDK, BCL2L1, BCL2L11, BCL2L2, BCL9, BCLAF1, BECN1, BET1, BEX3, BIRC2, BIVM, BLCAP, BLTP3B, BLZF1, BMAL1, BMAL2, BMI1, BMP2, BMPR2, BOC, BPGM, BPHL, BPNT2, BRMS1, BROX, BRWD1, BRWD3, BSG, BTAF1, BTG1, BTN2A2, BTN3A1, BUD31, BZW1, BZW2, C11orf24, C14orf119, C17orf100, C1QTNF6, C1RL, C1orf159, C1orf21, C21orf58, C2CD3, C6orf62, CA11, CAB39L, CABIN1, CACUL1, CACYBP, CALHM2, CALM2, CAMTA2, CANT1, CAPN10, CAPNS1, CAPZA1, CARD11, CASC3, CASKIN2, CASP3, CBLL1, CBLN3, CBX6, CBX7, CCAR1, CCDC106, CCDC117, CCDC120, CCDC142, CCDC169-SOHLH2, CCDC186, CCDC88A, CCDC90B, CCDC92, CCNB1IP1, CCNC, CCNH, CCNI, CCNK, CCNL1, CCP110, CCSER2, CCT6A, CD46, CD63, CD70, CDC25C, CDC27, CDC42BPA, CDC42BPB, CDC42EP1, CDC42EP4, CDC42SE1, CDH7, CDIPT, CDK16, CDK17, CDK8, CDKL2, CDKN2B, CDKN2C, CDR2L, CDT1, CEMIP2, CENPK, CENPL, CENPN, CENPO, CENPQ, CEP104, CEP128, CEP15, CEP19, CEP290, CEP350, CEP43, CEP68, CEP78, CEP89, CERCAM, CES2, CFLAR, CGGBP1, CHCHD4, CHCHD7, CHIC2, CHID1, CHMP2B, CHST1, CHST12, CHST15, CHST2, CHST3, CHSY1, CIAO2A, CIB2, CILK1, CIPC, CISD1, CKS1B, CLASP1, CLCF1, CLCN3, CLCN4, CLCN5, CLDN4, CLMB, CLN3, CLOCK, CLPP, CMAS, CMSS1, CNDP2, CNEP1R1, CNIH3, CNOT1, CNOT7, CNOT9, COA1, COA4, COL1A2, COL3A1, COLGALT1, COMMD7, COPB1, COQ4, COX10, COX16, COX20, CPSF2, CPSF3, CRACR2A, CREB3, CREB3L4, CREBL2, CRKL, CRLS1, CRY1, CSDE1, CSNK1A1, CTCF, CTDNEP1, CTDSPL, CTNND1, CTNS, CTPS1, CTR9, CTTN, CUEDC2, CUL3, CUL5, CUX1, CWC27, CXXC4, CYB561A3, CYB5A, CYGB, CYLD, CYP39A1, CYTIP, DACH1, DAG1, DARS2, DAXX, DCAF11, DCAF12, DCAF16, DCAF6, DCHS1, DCLRE1A, DCLRE1B, DCP2, DCUN1D3, DDB2, DDC, DDHD2, DDX19A, DDX23, DDX46, DEDD, DEF8, DEMA1, DENND5A, DEPDC1, DEPDC5, DESI2, DEXI, DHRS12, DHRS13, DHRS7B, DHTKD1, DHX30, DHX34, DIXDC1, DLAT, DMXL2, DNAJB11, DNAJB2, DNAJC19, DNAJC2, DNAJC22, DNAJC7, DPH2, DR1, DRAM2, DROSHA, DST, DTNA, DVL1, DYRK1B, DYRK2, E2F1, EBAG9, EBPL, ECHDC1, ECSIT, ECT2, EDC3, EDEM1, EDEM2, EFNB1, EFNB2, EFR3A, EGLN2, EHD3, EI24, EIF2D, EIF2S3, EIF4G1, EIF4G2, EIF5, EIF6, EIPR1, ELFN1, ELK4, ELOVL1, ELP6, EMB, EMC6, EMC8, EMC9, EMD, ENDOG, ENO1, ENTPD4, ENTPD7, EP300, EPC1, EPHA5, EPN1, EPN2, EPRS1, EPS15, ERBIN, ERCC6L2, ERCC8, ERG28, ERGIC2, ERVMER34-1, ESRRA, ETF1, ETV4, EVC, EVL, EXO1, EXOC5, EXT1, EXT2, EXTL2, EYA4, EZH1, FAABTP, FADD, FAM111A, FAM120A, FAM120AOS, FAM13B, FAM220A, FAM234A, FAM53C, FANCI, FASTK, FASTKD1, FASTKD2, FASTKD4, FASTKD5, FBN2, FBXL13, FBXL19, FBXL4, FBXO5, FBXO8, FBXO9, FBXW11, FBXW2, FBXW5, FEM1B, FEM1C, FGF5, FGFR1, FGFR1OP2, FGFR2, FIP1L1, FIS1, FIZ1, FKRP, FKTN, FLAD1, FLCN, FLI1, FMN2, FNDC3A, FNDC3B, FOXG1, FOXM1, FRAS1, FTSJ1, FTSJ3, FURIN, FUT1, FUZ, FYCO1, FYRD1, FZD1, FZD3, FZD5, FZD6, G6PD, GADD45A, GALM, GALNT18, GALNT4, GAS1, GBA2, GDAP2, GDE1, GEMIN6, GFM2, GGA1, GGPS1, GHITM, GLIPR1, GLP2R, GLRX5, GLT8D1, GMCL1, GNAL, GNAO1, GNAZ, GNB1, GNE, GNPAT, GOLGA3, GOLGA4, GOLIM4, GOLPH3, GOLT1A, GPAT4, GPATCH4, GPBP1, GPBP1L1, GPD2, GPNMB, GPR107, GPR156, GPR162, GPR176, GPR19, GPR39, GPR75-ASB3, GPRC5A, GPRIN1, GPSM2, GPT2, GRB10, GRID1, GSK3B, GSTCD, GTF3A, GTF3C6, GUCD1, GUCY1A1, GUF1, H2AZ1, H3C6, HAX1, HCFC1, HDAC5, HDLBP, HELQ, HELZ, HERPUD2, HIGD2A, HIPK1, HIPK3, HIRA, HIVEP2, HMGN5, HMGXB3, HMGXB4, HNRNPF, HNRNPUL1, HOMER1, HOMER2, HOXB13, HOXC4, HPCAL1, HPS1, HPS4, HRAS, HS3ST3B1, HSBP1, HSDL2, HSPA2, HSPBP1, HTT, HUWE1, HYCC2, IARS1, IBTK, ICE1, ICE2, IDS, IFNAR1, IFRD2, IFT122, IFT22, IFT52, IGBP1, IGF1R, IGSF3, IGSF8, IKBIP, IKBKB, IKZF5, IL24, IL31RA, IL4I1, IL6R, IL6ST, INAFM2, ING5, INHBA, INO80, INO80E, INPP5A, INTS14, IP6K1, IPO7, IRAK1BP1, IRF2BPL, IRS1, ISG20L2, ITCH, ITGA1, ITGB1BP1, ITGB5, ITPRIPL2, IVNS1ABP, IWS1, JADE1, JAG2, JAKMIP2, JKAMP, JOSD1, JOSD2, JTB, KANSL3, KARS1, KAT6A, KATNAL1, KATNB1, KBTBD2, KCNJ8, KCNMA1, KCNN4, KCTD10, KDF1, KDM4C, KDM5A, KDM5C, KEAP1, KHDC1, KHK, KIAA0319L, KIAA1191, KIDINS220, KIF16B, KIF18A, KIF1C, KIF21A, KIF2A, KIF3B, KIF3C, KIF5B, KIRREL1, KIRREL3, KITLG, KIZ, KLC2, KLF4, KLF6, KLF9, KLHL15, KLHL24, KLHL5, KMT5C, KRI1, KRT8, KXD1, LARS2, LAYN, LCMT1, LCOR, LGI2, LHFPL6, LIG1, LINGO1, LMAN2, LMBR1, LMBR1L, LMTK2, LNP1, LPGAT1, LRATD2, LRFN3, LRIG1, LRIG2, LRIG3, LRP10, LRRC14, LRRC37B, LRRC42, LRRC45, LRRC61, LRRC8A, LRRC8B, LSM1, LSM10, LSR, LTAP1, LURAP1L, LY6D, LYPLA2, LYSMD1, LYSMD3, LYSMD4, LZIC, LZTR1, M6PR, MAD1L1, MAF1, MAGOHB, MALSU1, MAN1A2, MAN1B1, MANEA, MANEAL, MANF, MANSC1, MAP2K3, MAP3K11, MAP3K13, MAP3K8, MAP7D1, MAPK4, MAPK6, MAPKAP1, MAPKAPK3, MAPKAPK5, MARCHF3, MARCHF4, MARCHF5, MARCHF9, MARK2, MARK3, MATCAP1, MATN2, MAVS, MBD4, MBD6, MBNL1, MBNL2, MBOAT1, MBTPS1, MCM8, MCRS1, MCUR1, MDGA1, MDM2, MECP2, MECR, MED1, MED13, MED13L, MED16, MEGF8, MET, METTL16, METTL23, METTL25B, METTL2B, METTL4, MFAP3, MFF, MFN1, MFN2, MGAT1, MGAT2, MGAT4B, MGAT5, MGLL, MGME1, MICU1, MIER1, MINDY1, MINDY2, MINDY3, MINK1, MIOS, MIS18A, MKKS, MKNK1, MKRN2, MLEC, MLLT3, MMADHC, MMGT1, MMS22L, MN1, MON1B, MORN2, MORN4, MOSPD2, MOSPD3, MPG, MPHOSPH10, MPHOSPH9, MRPL11, MRPL18, MRPL20, MRPL24, MRPL37, MRPL40, MRPL53, MRRF, MRS2, MRTFA, MSANTD4, MSL1, MTA3, MTF1, MTF2, MTFR1, MTFR1L, MTMR11, MTMR14, MTMR2, MTMR6, MTR, MYEOV, MYL6B, MYO10, MYO19, MYO9A, MYO9B, MYPOP, N4BP2L2, NAA16, NAA60, NADK2, NAGK, NARS1, NBEAL1, NBN, NBPF1, NBPF14, NCAPD2, NCAPG2, NCAPH2, NCK2, NCKAP5L, NCOA3, NCOA6, NCOA7, NCOR1, NDC1, NDC80, NDST1, NDST2, NDUFAF8, NDUFS8, NEK4, NEMF, NETO2, NF1, NF2, NHP2, NIPA2, NIPAL3, NIPBL, NIT1, NKAPD1, NLGN2, NME7, NNMT, NOL6, NOTCH2, NPAT, NPDC1, NR1D1, NR1D2, NR1H2, NR2F6, NRARP, NRAS, NRBF2, NRDC, NRG2, NRIP1, NRP1, NRSN2, NSMCE1, NSMF, NSUN3, NSUN6, NSUN7, NTM, NUCLEOLIN, NUDT2, NUDT21, NUDT3, NUDT5, NUMB, NUP58, NUP88, NXPE3, NXT1, ODC1, ODF2L, OFD1, OLFML3, OPA1, ORAI2, OSR2, OTUD4, P2RX5, P2RY2, P4HTM, PABIR2, PAFAH1B1, PAK4, PALS1, PAM, PANX1, PAPOLA, PAQR5, PARD3, PASD1, PCDH9, PCDHA6, PCDHGC3, PCGF5, PCIF1, PCM1, PCNA, PCNX1, PCNX3, PCNX4, PCSK7, PDCD10, PDCD7, PDE8A, PDGFA, PDGFRA, PDIK1L, PDS5A, PDS5B, PDZD8, PEAK1, PELO, PEX2, PEX26, PGAP6, PGBD1, PHC3, PHF12, PHF20, PHF20L1, PHF21A, PHF3, PHF6, PHGDH, PHTF1, PI4KB, PIBF1, PIDD1, PIGC, PIGM, PIK3R2, PIKFYVE, PIP4P1, PIP5K1A, PITPNM1, PITX1, PKIA, PKIG, PKM, PKN3, PLAA, PLEKHA3, PLK4, PLOD3, PLP2, PLPPR2, PLXNB2, PNISR, PNMA2, POFUT3, POGLUT2, POLD2, POLE4, POLG, POLG2, POLR1D, POLR2I, POLR2K, POLR2M, POLR3H, POM121, POM121C, POMGNT2, POMK, POPDC1, POPDC3, POT1, PPARD, PPIL1, PPIP5K2, PPM1A, PPM1B, PPM1F, PPP1R15A, PPP1R15B, PPP1R16A, PPP1R26, PPP2R3C, PPP2R5E, PPP4R3B, PPP6R1, PPP6R2, PPP6R3, PPTC7, PRDM4, PREB, PRELID1, PRKCSH, PRKD3, PRKX, PRMT2, PROSER1, PRR11, PRR14, PRR5-ARHGAP8, PRR5L, PRR7, PRRT3, PRSS12, PRSS23, PSEN1, PSEN2, PSKH1, PSMA4, PSMC5, PSMD9, PSPH, PTBP3, PTEN, PTGES2, PTP4A1, PTP4A2, PTPN13, PTPN4, PTPRA, PTPRF, PTRH2, PUS1, PWP1, PYCARD, PYGO2, R3HDM1, R3HDM2, RAB11FIP2, RAB12, RAB17, RAB22A, RAB31, RAB34, RAB3IP, RAB9A, RABL6, RAD23B, RAD52, RAD54L2, RAF1, RAI1, RALGPS2, RALY, RARS1, RASA1, RASGEF1C, RASL10B, RASSF2, RASSF4, RB1CC1, RBCK1, RBIS, RBM10, RBM17, RBM23, RBM38, RBM39, RBSN, RCC1, RCC1L, RDH10, RECQL, RECQL4, RELL2, REST, RFC1, RFC5, RFLNA, RHBDD3, RHNO1, RHOA, RHOB, RHOQ, RIC1, RIC8A, RINT1, RIOK1, RIPK2, RIPOR1, RITA1, RMI1, RNF10, RNF103, RNF11, RNF13, RNF138, RNF139, RNF14, RNF144A, RNF145, RNF152, RNF167, RNF168, RNF182, RNF2, RNF213, RNF24, RNF26, RNF34, RNF40, RNF41, RNF43, RNF6, RNF8, RNFT1, RNMT, RPA2, RPA3, RPGR, RPL14, RPL30, RPP25, RPP30, RPP38, RPRD1A, RPS10, RPS12, RPS23, RPS26, RPS27L, RRAGC, RRS1, RSPRY1, RTEL1, RUSC2, RWDD1, S100A14, SAC3D1, SACK1G, SAR1B, SAT1, SAV1, SBF1, SBF2, SCAF11, SCAF4, SCAF8, SCAP, SCARB1, SCD5, SCLT1, SCMH1, SCML1, SCN2A, SCN5A, SCN9A, SCPEP1, SDHB, SEC11C, SEC14L1, SEC22C, SEC23A, SEC31A, SEMA3E, SEMA6A, SERF2, SERINC3, SERPINH1, SERTAD2, SERTAD3, SESN1, SET, SETD1A, SETD1B, SETD4, SETD5, SF3B3, SFMBT1, SFSWAP, SGK3, SGMS1, SGSM3, SH2B3, SH2D4A, SH3BP4, SH3BP5L, SH3RF2, SHB, SHLD2, SIAH2, SIDT2, SIM2, SIMC1, SIPA1, SIPA1L3, SIRT2, SIX2, SKA2, SLAIN2, SLC10A3, SLC13A3, SLC16A14, SLC20A1, SLC20A2, SLC24A1, SLC25A26, SLC25A38, SLC25A39, SLC25A40, SLC25A44, SLC26A2, SLC27A4, SLC2A3, SLC30A4, SLC30A5, SLC30A9, SLC33A2, SLC35A4, SLC35A5, SLC35B1, SLC35B4, SLC35C1, SLC35E3, SLC35F5, SLC35G2, SLC35H1, SLC37A1, SLC38A1, SLC38A10, SLC39A11, SLC39A6, SLC39A8, SLC39A9, SLC41A1, SLC44A1, SLC45A3, SLC5A6, SLC61A1, SLC6A15, SLC71A1, SLC71A2, SLC7A1, SLC7A11, SLC7A6, SLC9B2, SLC9D1, SLCO5A1, SLF2, SLMAP, SLU7, SLX4, SMAD4, SMAD5, SMAD6, SMAD7, SMAGP, SMC4, SMC5, SMCR8, SMG5, SMIM15, SMIM3, SMOC1, SMPD4, SMUG1, SMURF2, SNN, SNRNP25, SNRPA, SNRPD1, SNTB1, SNX13, SNX17, SNX3, SOCS4, SOX12, SOX4, SP3, SPAG5, SPAST, SPATS2, SPDL1, SPHK2, SPINDOC, SPMIP4, SPOP, SPRED2, SPRING1, SPRY2, SRC, SRCAP, SRD5A1, SREBF2, SRF, SRPRA, SSBP4, SSC4D, SSH2, SSR1, ST20-MTHFS, ST3GAL1, ST3GAL2, ST3GAL3, ST6GALNAC4, STAG1, STAM2, STAMBPL1, STARD7, STAT1, STAT3, STC2, STEEP1, STIM2, STK16, STN1, STRAP, STRN3, STT3A, STX16, STYX, SUN1, SUPT4H1, SUPT7L, SUSD4, SUV39H1, SYMPK, SYS1, SYT1, SYT9, SYTL5, TAB3, TAF1A, TAF2, TAF4B, TAF7, TAF9B, TANK, TAOK1, TASOR2, TATDN2, TAX1BP1, TBC1D16, TBC1D20, TBC1D22A, TBC1D5, TBCB, TBL1XR1, TBPL1, TBX20, TBX3, TCAIM, TCEA1, TCEAL8, TCF3, TCTN1, TCTN2, TCTN3, TECPR1, TEN1, TENT2, TENT4A, TESK1, TET1, TEX2, TFAM, TFAP2A, TFB2M, TFIP11, THAP5, THAP7, THOC6, THOP1, THRAP3, TIAM1, TICAM1, TIGD1, TIMM21, TIMMDC1, TIPARP, TIPRL, TKFC, TLE3, TLE4, TLNRD1, TM7SF2, TM9SF3, TMED5, TMEM106C, TMEM109, TMEM128, TMEM129, TMEM132A, TMEM138, TMEM140, TMEM14B, TMEM167A, TMEM168, TMEM182, TMEM184C, TMEM185B, TMEM187, TMEM200C, TMEM208, TMEM209, TMEM230, TMEM248, TMEM250, TMEM259, TMEM45A, TMEM50A, TMEM51, TMEM60, TMEM68, TMEM69, TMEM71, TMEM79, TMEM94, TMPO, TMTC3, TMUB1, TNC, TNFAIP1, TNFRSF1A, TNFRSF21, TNIK, TNPO3, TNRC6A, TOGARAM1, TOMM40L, TOMM70, TOP3A, TOPBP1, TOR1AIP1, TOR1AIP2, TOR3A, TP53I3, TPCN1, TPM1, TPMT, TPST1, TRAF7, TRAK2, TRAM1, TRAPPC13, TREX2, TRIM14, TRIM16, TRIM41, TRIM8, TRMT1, TRMT112, TRMT2A, TRPM7, TRPS1, TRRAP, TRUB1, TSC22D2, TSC22D4, TSHZ1, TSLIG3A, TSSC4, TSTD3P, TTLL4, TUBE1, TUBGCP2, TUSC2, TUSC3, TUT4, TWNK, TXNDC12, TXNL4B, TYK2, TYW1, TYW3, TYW5, UAP1, UBA5, UBAP1, UBB, UBE2L6, UBE2V1, UBE3A, UBE3B, UBE3C, UBE4A, UBL3, UBLCP1, UBP1, UBR5, UBTF, UBXN11, UCK1, UCK2, UCP2, UGDH, UGP2, ULK2, UQCC1, UROD, USF1, USO1, USP10, USP16, USP18, USP25, USP32, USP37, USP46, USP8, UTP14C, UTP3, VAC14, VCF2, VEGFB, VEZT, VMP1, VPS37A, VPS37B, VRK3, VTI1B, WAC, WAPL, WASF2, WASHC5, WBP1, WBP11, WDFY2, WDR12, WDR24, WDR4, WDR54, WDR82, WIPF2, WIPI2, WNK1, WNT5A, WRN, WRNIP1, WSB2, WWC2, XAGE2, XPOT, XPR1, XRCC2, XRCC6, YARS1, YEATS4, YIF1A, YIPF1, YIPF4, YTHDF1, ZBED11, ZBED3, ZBED4, ZBED5, ZBTB10, ZBTB20, ZBTB21, ZBTB38, ZBTB4, ZBTB40, ZC3H11A, ZC3H18, ZC3H7B, ZCCHC8, ZCRB1, ZDHHC1, ZDHHC3, ZDHHC4, ZDHHC5, ZDHHC6, ZDHHC7, ZDHHC8, ZDHHC9, ZFAND1, ZFAND2A, ZFHX3, ZFP62, ZFYVE26, ZFYVE9, ZHX1, ZHX1-C8orf76, ZHX3, ZNF107, ZNF140, ZNF142, ZNF146, ZNF214, ZNF217, ZNF222, ZNF23, ZNF248, ZNF260, ZNF266, ZNF282, ZNF283, ZNF287, ZNF316, ZNF317, ZNF32, ZNF329, ZNF33A, ZNF350, ZNF382, ZNF391, ZNF41, ZNF410, ZNF45, ZNF496, ZNF510, ZNF518A, ZNF521, ZNF524, ZNF526, ZNF529, ZNF544, ZNF548, ZNF550, ZNF557, ZNF567, ZNF576, ZNF585A, ZNF587B, ZNF599, ZNF614, ZNF621, ZNF664, ZNF668, ZNF678, ZNF689, ZNF71, ZNF74, ZNF749, ZNF76, ZNF770, ZNF791, ZNF83, ZNF860, ZNF875, ZNRF2, ZNRF3, ZSCAN32, ZSWIM1, ZSWIM8, ZZZ3

Column: pone.0222459.s004.xlsx-Experiment_specific_results-gene_symbol
Genes (846): ABHD2, ABL1, ACAA2, ACADM, ACTMAP, ACVR2B, ADAR, ADAT3, ADNP, ADORA2B, AGBL5, AGGF1, AKAP1, AKAP10, AKT1, AKT1S1, ALDH1B1, ALG12, ALKBH2, AMOTL1, AMZ2, ANAPC1, ANAPC11, ANGEL2, ANKH, ANKRD11, ANKRD13C, ANKRD49, AP1AR, AP1G1, AP4E1, AP5M1, APCDD1, APMAP, AREL1, ARID1B, ARL5A, ARPC4, ASIC1, ASNSD1, ASS1, ATAD2, ATAD5, ATF2, ATF4, ATF5, ATG5, ATP13A2, ATP2B1, ATXN1, AUP1, AURKAIP1, AZI2, B3GNT5, B4GALT3, BAHCC1, BAP1, BCAP31, BCKDK, BCL2L11, BCL2L2, BCL9, BECN1, BEX3, BIRC2, BIVM-ERCC5, BLCAP, BLTP3B, BLZF1, BMAL1, BMI1, BMP2, BMPR2, BPGM, BROX, BRWD1, BRWD3, BTG1, BUD31, C11orf24, C1orf21, C21orf58, C6orf62, CA11, CABIN1, CACYBP, CANT1, CAPN10, CAPZA1, CCAR1, CCDC106, CCDC169-SOHLH2, CCDC186, CCDC88A, CCDC90B, CCDC92, CCNB1IP1, CCNI, CCNK, CCP110, CD63, CDC27, CDC42BPA, CDC42EP1, CDC42SE1, CDH7, CDIPT, CDK16, CDK17, CDKL2, CDKN2B, CDKN2C, CENPL, CENPN, CENPO, CEP104, CEP128, CEP19, CEP290, CEP68, CEP89, CES2, CFLAR, CGGBP1, CHCHD4, CHID1, CHMP2B, CHST15, CHST3, CIB2, CILK1, CLCN3, CLCN4, CLN3, CLPP, CMSS1, CNOT1, CNOT7, COA1, COA4, COMMD7, COQ4, COX16, COX20, CPSF2, CPSF3, CREB3, CRKL, CTCF, CTR9, CUEDC2, CUL5, CWC27, CXXC4, CYB561A3, CYGB, CYLD, DACH1, DAG1, DCAF11, DCAF12, DCAF16, DCAF6, DCLRE1B, DCP2, DCUN1D3, DDHD2, DDX23, DDX46, DEF8, DEMA1, DENND5A, DEPDC1, DEPDC5, DHX30, DHX34, DLAT, DNAJB11, DNAJC19, DNAJC2, DNAJC22, DR1, DRAM2, DROSHA, DYRK1B, E2F1, EBAG9, ECHDC1, ECSIT, EFNB1, EFNB2, EGLN2, EIF2D, EIF2S3, EIF4G1, EIF4G2, EIF5, EIPR1, EMC6, EMC9, EMD, ENTPD4, ENTPD7, EP300, EPN2, EPRS1, EPS15, ERBIN, ERCC6L2, ERGIC2, ETF1, EVC, EVL, EXO1, EXOC5, EXT1, EXTL2, EYA4, FAABTP, FAM120AOS, FAM13B, FAM234A, FANCI, FASTK, FASTKD4, FBXL13, FBXL19, FBXL4, FBXO5, FBXO8, FBXO9, FBXW2, FBXW5, FEM1B, FGF5, FGFR1, FGFR2, FIS1, FIZ1, FKRP, FKTN, FLI1, FMN2, FNDC3A, FOXG1, FTSJ3, FURIN, FUT1, FUZ, FYRD1, FZD1, FZD3, FZD5, GALM, GAS1, GBA2, GDAP2, GEMIN6, GFM2, GGA1, GLT8D1, GMCL1, GNAL, GNPAT, GOLGA3, GOLIM4, GOLPH3, GPAT4, GPATCH4, GPBP1, GPBP1L1, GPR75-ASB3, GRB10, GSK3B, GSTCD, GUCD1, GUCY1A1, HAX1, HCFC1, HDAC5, HDLBP, HELZ, HERPUD2, HIPK1, HMGXB3, HNRNPUL1, HOMER1, HOMER2, HOXA10, HOXC4, HPS1, HPS4, HS3ST3B1, HSPBP1, HYCC2, IBTK, ICE1, IFNAR1, IFRD2, IGBP1, IGSF3, IKBIP, IL4I1, ING5, INO80, INO80E, IRAK1BP1, IRF2BPL, ISG20L2, ITCH, ITGA1, ITPRIPL2, JAKMIP2, JOSD1, JOSD2, KARS1, KAT6A, KATNB1, KDF1, KDM5A, KEAP1, KIAA0319L, KIAA1191, KIF1C, KIF2A, KIF5B, KIRREL1, KLF4, KLHL15, KLHL24, KXD1, LCMT1, LCOR, LGI2, LHFPL6, LINGO1, LMBR1, LMBR1L, LMTK2, LPGAT1, LRATD2, LRFN3, LRIG1, LRIG2, LRRC14, LRRC37B, LRRC42, LRRC45, LRRC61, LRRC8A, LSM1, LSM10, LSR, LTAP1, LYSMD1, LYSMD3, LYSMD4, LZIC, LZTR1, MAF1, MAN1A2, MANEA, MANSC1, MAP2K3, MAP3K11, MAP3K8, MAPK4, MAPK6, MAPKAP1, MAPKAPK3, MAPKAPK5, MARCHF5, MARCHF9, MAVS, MBD4, MBNL1, MBNL2, MBTPS1, MCRS1, MDGA1, MDM2, MECP2, MED1, MEGF8, METTL23, METTL25B, METTL4, MFN1, MFN2, MGAT1, MGAT2, MGAT4B, MGAT5, MINDY1, MINDY2, MINDY3, MLEC, MLLT3, MMADHC, MMGT1, MMS22L, MN1, MON1B, MORN2, MORN4, MOSPD3, MPHOSPH10, MPHOSPH9, MRPL11, MRPL18, MRPL40, MRRF, MRS2, MRTFA, MSL1, MTF2, MTMR14, MTMR2, MTR, MYO10, MYO9A, MYPOP, N4BP2L2, NAA16, NAA60, NARS1, NBEAL1, NBPF1, NCKAP5L, NCOA3, NCOA7, NCOR1, NDC1, NDC80, NDUFAF8, NEMF, NETO2, NF2, NIPA2, NIPAL3, NLGN2, NR1D1, NR1D2, NR2F6, NRARP, NRAS, NRP1, NRSN2, NSMF, NSUN3, NSUN6, NUDT2, NUDT21, NUDT3, NUDT5, OFD1, OTUD4, P2RX5, PABIR2, PAK4, PAM, PAPOLA, PCDH9, PCDHGC3, PCGF5, PCM1, PCNX1, PCSK7, PDCD10, PDE8A, PDGFA, PDIK1L, PDS5A, PEAK1, PELO, PEX26, PGBD1, PHGDH, PHTF1, PIDD1, PIGC, PIGM, PIK3R2, PITPNM1, PKIA, PKN3, PLK4, PLPPR2, PLXNB2, POFUT3, POLG, POLR1D, POLR2I, POLR2M, POLR3H, POM121, POM121C, POMK, POPDC1, POPDC3, PPARD, PPIP5K2, PPM1B, PPM1F, PPP1R15A, PPP1R15B, PPP1R16A, PPP1R26, PPP2R3C, PPP6R2, PPTC7, PRDM4, PREB, PRKD3, PRMT2, PROSER1, PRR5L, PSEN2, PSKH1, PTBP3, PTEN, PTGES2, PTP4A1, PTP4A2, PTPN13, PTPN4, PTPRF, PTRH2, PWP1, R3HDM1, R3HDM2, RAB11FIP2, RAB31, RAB3IP, RAB9A, RABL6, RAF1, RAI1, RALGPS2, RALY, RASL10B, RBCK1, RBM10, RBM17, RBSN, RCC1, RCC1L, RDH10, RECQL4, RELL2, REST, RFC1, RFC5, RHNO1, RIC8A, RINT1, RIOK1, RITA1, RMI1, RNF10, RNF11, RNF13, RNF138, RNF14, RNF144A, RNF152, RNF168, RNF2, RNF26, RNF34, RNF40, RNF41, RNF43, RNF6, RNF8, RNFT1, RPGR, RPS10, RPS12, RPS26, RSPRY1, SAC3D1, SAR1B, SAT1, SAV1, SCAF11, SCAF4, SCARB1, SCLT1, SCMH1, SCML1, SCN9A, SCPEP1, SEC11C, SEC14L1, SEC23A, SEC31A, SEMA3E, SEMA6A, SERF2, SERINC3, SERTAD2, SESN1, SF3B3, SGMS1, SGSM3, SH2B3, SH3BP4, SH3BP5L, SHB, SHLD3, SIM2, SIMC1, SIPA1, SIPA1L3, SIRT2, SLC16A14, SLC20A1, SLC25A26, SLC25A38, SLC25A39, SLC25A40, SLC25A44, SLC2A3, SLC30A4, SLC30A5, SLC30A9, SLC33A2, SLC35A4, SLC35B1, SLC35C1, SLC35E3, SLC35F5, SLC37A1, SLC38A1, SLC39A3, SLC39A6, SLC39A9, SLC41A1, SLC44A1, SLC5A6, SLC7A6, SLC9B2, SLC9D1, SLCO5A1, SLF2, SMAD4, SMAD5, SMAD6, SMAD7, SMCR8, SMG5, SMIM15, SMUG1, SNN, SNRNP25, SNRPA, SNTB1, SNX13, SNX17, SOCS4, SOX12, SOX4, SPAST, SPATS2, SPINDOC, SPRED2, SRCAP, SREBF2, SRF, SRRM5, SSBP4, ST3GAL2, ST3GAL3, STAM2, STAMBPL1, STARD7, STAT1, STC2, STEEP1, STK16, STRAP, SUPT4H1, SYT9, SYTL5, TAF4B, TAF7, TANK, TAOK1, TASOR2, TATDN2, TBC1D16, TBCB, TBX20, TCTN1, TCTN2, TCTN3, TEN1, TENT2, TESK1, TET1, THAP5, THAP7, THOC6, TIAM1, TIGD1, TIMM21, TIMMDC1, TIPARP, TIPRL, TKFC, TLE3, TLE4, TLNRD1, TMED5, TMEM106C, TMEM128, TMEM129, TMEM138, TMEM182, TMEM184C, TMEM208, TMEM250, TMEM259, TMEM50A, TMEM68, TMEM69, TMEM94, TMTC3, TMUB1, TNC, TNFAIP1, TNFRSF21, TNIK, TNPO3, TOGARAM1, TOMM70, TOP3A, TOR1AIP2, TOR3A, TPST1, TREX2, TRIM14, TRIM16, TRIM41, TRPM7, TRRAP, TRUB1, TSC22D2, TSC22D4, TSSC4, TSTD3P, TTLL4, TUBGCP2, TWNK, TXNDC12, TYW1, TYW3, TYW5, UBA5, UBAP1, UBB, UBE2V1, UBE4A, UBL3, UCK1, UCK2, UCP2, UGDH, ULK2, USF1, USP16, USP25, USP37, USP8, UTP14C, VCF2, VEGFB, VPS37A, VRK3, WAC, WAPL, WASHC5, WBP1, WBP11, WDR24, WNK1, WWC2, XPOT, YIPF1, ZBED11, ZBED3, ZBTB21, ZBTB4, ZC3H11A, ZCCHC8, ZCRB1, ZDHHC3, ZDHHC5, ZDHHC6, ZDHHC7, ZDHHC9, ZFAND1, ZFAND2A, ZFP62, ZFYVE9, ZHX1, ZNF107, ZNF140, ZNF142, ZNF146, ZNF214, ZNF222, ZNF23, ZNF260, ZNF287, ZNF32, ZNF329, ZNF33A, ZNF350, ZNF382, ZNF410, ZNF45, ZNF510, ZNF518A, ZNF526, ZNF529, ZNF544, ZNF548, ZNF550, ZNF567, ZNF585A, ZNF587B, ZNF599, ZNF614, ZNF621, ZNF664, ZNF668, ZNF678, ZNF71, ZNF74, ZNF76, ZNF875, ZNRF2, ZNRF3, ZZZ3
